Source: Rummagene, which extracts columns of genes from supplementary tables. Genes are given as human symbols even where the study used another organism, and not in the table's order.

Genes (5): BNC2, CLIC4, PPP6C, PRRX2, SCAI
Column: nihpp-rs6456056v1.nxml-Table_1-Gene_Symbol2

Paper: PMC12045367
